Paper: PMC4890338
Gene lists read by software from the paper's tables and supplementary files (Rummagene). Names were converted to human gene symbols, whatever the organism studied; row order is not kept.

Column: fimmu-07-00204.nxml--CD_name
Caption: including CCL1, 2, 3, 4, and 5. However, they also express chemokine receptors (Table **10**)  GPCRs expressed on macrophagesCD191CD192CD195CD197CD363EDG5EDG3EDG6
Genes (6): CD59, CD55, CR2, CR1, CD46, C5AR1

Column: fimmu-07-00204.nxml--TLR
Caption: including CCL1, 2, 3, 4, and 5. However, they also express chemokine receptors (Table **10**)  GPCRs expressed on macrophagesCD191CD192CD195CD197CD363EDG5EDG3EDG6
Genes (9): TLR1, TLR3, TLR8, TLR9, TLR7, TLR5, TLR4, TLR6, TLR2

Column: fimmu-07-00204.nxml--CD
Caption: including CCL1, 2, 3, 4, and 5. However, they also express chemokine receptors (Table **10**)  GPCRs expressed on macrophagesCD191CD192CD195CD197CD363EDG5EDG3EDG6
Genes (5): IL1R2, IL10RA, IL17RA, IL5RA, IL4R

Column: fimmu-07-00204.nxml--Other_names
Caption: including CCL1, 2, 3, 4, and 5. However, they also express chemokine receptors (Table **10**)  GPCRs expressed on macrophagesCD191CD192CD195CD197CD363EDG5EDG3EDG6
Genes (15): TNFRSF8, TNFRSF19, CD27, TNFRSF1A, TNFRSF13C, EDA2R, TNFRSF25, TNFRSF11A, TNFRSF11B, TNFRSF17, TNFRSF21, CD40, TNFRSF1B, TNFRSF18, TNFRSF14

Column: fimmu-07-00204.nxml--GPCR
Caption: including CCL1, 2, 3, 4, and 5. However, they also express chemokine receptors (Table **10**)  GPCRs expressed on macrophagesCD191CD192CD195CD197CD363EDG5EDG3EDG6
Genes (9): CCR2, S1PR4, S1PR1, CCR7, CX3CR1, S1PR3, CCR5, CCR1, S1PR2

Column: fimmu-07-00204.nxml--CD_other
Caption: including CCL1, 2, 3, 4, and 5. However, they also express chemokine receptors (Table **10**)  GPCRs expressed on macrophagesCD191CD192CD195CD197CD363EDG5EDG3EDG6
Genes (8): S1PR3, CCR2, S1PR4, S1PR2, CCR7, S1PR1, CCR5, CCR1
